Paper: PMC10901835
Gene lists read by software from the paper's tables and supplementary files (Rummagene). Names were converted to human gene symbols, whatever the organism studied; row order is not kept.

Column: 41540_2024_346_MOESM1_ESM.xlsx-Supp_Table4-Unnamed_31
Genes (1066): REPS1, SPTLC1, NUP37, POGZ, PRIM1, SLC29A1, CBFB, PFKP, DCAF1, UBLCP1, KIF22, MAOA, PPA1, ATP5MG, MYG1, ERCC3, CCDC86, ARID4B, CLNS1A, RPN1, PYCR1, PEPD, FAH, AKR1B1, PIK3R1, BIN2, TNFAIP3, RIPOR2, SHMT2, MIF, ARHGAP9, RGS14, BOP1, NAMPT, TNPO2, SLAIN2, RPS5, SPOUT1, NAGK, RBM17, TOMM34, KCNAB2, C12orf57, RBBP7, GET3, NUP43, U2AF2, NUDCD3, CTTN, NHLRC2, MSMO1, BRIX1, SHC1, RIGI, MKI67, OAT, IDI1, HSPBP1, KCTD12, JMJD6, GRSF1, PANK2, MEMO1, RPS17, CPOX, LTV1, ARSA, HIF1AN, EIF2S1, UBFD1, TMED2, GNPDA1, COPG2, MGMT, RPL28, TARS1, SYNE3, DNAJB11, ERH, PABPC1, REL, LYPLA2, EIF3M, CEBPZ, GRK6, HLA-E, FTL, RPL21, MYBBP1A, MCM2, CUL4A, ZNF512B, DNAJA1, FTSJ3, ELP2, CASP1, S100A9, KDSR, NCAPH, LIMD2, ALAD, SRPK1, ERAP1, CDKN1B, LIMA1, EIF5B, TXLNA, TUBB4A, ACOT7, PWP2, EEF1B2, EIF2D, IGF2R, KDM3A, HLA-A, RPLP1, VPS13C, RANBP1, DGKZ, TOMM40, NME1, RFC3, LYZ, EMC2, YARS1, ATAD3A, NDRG2, BRI3BP, TUBA1C, MICAL1, MTPN, AARS1, TPP1, PSD4, SNX5, RABGAP1, ACAD9, NMD3, PSMC6, RPAP3, ANXA6, S100A8, RBM26, LZIC, NAA15, RNASE2, LMAN1, PSMD13, RCN2, CCT8, PGRMC1, GRK2, JUNB, GTPBP4, AHSA1, BDH1, SRRM2, GPI, TRMT1, MINK1, PPCS, SSR1, SPN, CAPRIN1, FYB1, KPNA4, TRAF1, SAMSN1, SERBP1, EED, RFC2, RNF214, PTPRCAP, ERAP2, ATP5MF, PEA15, EIF3D, GIT2, ADA, NOLC1, USP10, PEX14, TSR1, SPTBN1, STK38, PHF23, CDC42SE2, STAT4, SMARCC1, MTHFD1, UTP20, CPT1A, LIG1, PUM1, PTPN1, EHD4, SPTAN1, SPAG9, SOD2, CYB5B, CCT3, PRKCH, FOSB, SNRNP70, DNAJC19, PRIM2, PTPN2, HSPA9, UBE2K, ALKBH5, RBM3, TMEM165, GFPT1, DARS1, SLC7A1, RFC5, RGS3, DPY30, TMED10, TDP2, COX7A2L, PRMT1, SGSH, ANKZF1, ELMO2, SH3KBP1, ALDH9A1, DOCK11, BCAP31, YTHDF3, ACAT2, ATP1B3, EIF4G2, AHNAK, EIF2A, SH2D1A, SHMT1, MYO9B, ADD1, NOL11, DDX27, DDX5, MRPS22, LSM14B, SH3BGRL, CAD, PRDX3, GALE, DHX30, HP1BP3, IWS1, MPO, NTMT1, RRP8, PPP1R12A, LRRC59, SSU72, RGS10, RNF20, DPP3, AGO1, EIF4A1, PRKCB, NOC2L, RPS23, HDHD2, FAU, MPHOSPH10, EXOSC4, PRMT5, C12orf43, TSC22D4, CENPV, DDX51, LAP3, PES1, NDC1, PPAN, PDLIM2, HLA-F, HLA-C, PDCL3, NOP16, GLIPR2, IFT25, P4HA1, FDFT1, PGK1, PYGB, DNAJC5, STAT1, SON, EBNA1BP2, IKZF1, STK24, WAPL, VAC14, RPL27, FAM169A, S100P, GLRX3, DDX3Y, XPNPEP1, AGA, NUCB2, EVL, MFF, NSD3, S100A6, SNW1, VDAC1, DNMT3A, RBX1, TBC1D5, BCCIP, ATP6V1H, SLFN5, ISG20, NASP, MAPK3, TMED9, ATM, CRIP2, TTN, HMGA1, EEF1E1, TCP1, PKM, P4HB, SQSTM1, FKBP8, BCL11B, SBF1, CUL4B, LUC7L, RPL9, WDR75, THEMIS2, UMPS, ARL3, PRF1, NUP205, EIF2S2, RBM42, COTL1, MRPL12, MCM7, KIF11, UTP3, SCAF8, PLEK, ENOPH1, GALNT2, DDX49, DHODH, TMX4, RPN2, HSPA8, PAICS, MACF1, PSAT1, PPID, JAML, BSG, OGA, ASF1B, CHEK1, PFDN6, SLC3A2, ALDH6A1, RALB, PTGES3, DNMT1, KPNA6, GINS1, EDC4, UTP6, PRDX4, FIS1, LARP1, GSR, CCT6A, KYAT3, CTSC, NUP85, SETD3, ENO1, SKIC3, GRWD1, FASN, SDCBP, MRPL48, ZNF326, KLC1, AIMP1, NUP54, SELENOH, UBE2C, APOBEC3C, PDCD5, CLUH, CUL1, TXNDC5, ADI1, GEMIN5, PPP4C, TNIK, VCL, EIF4EBP1, SEC24B, PDHX, LARP4, GZMH, FOSL2, ZC3H14, FAF1, DGKA, PHGDH, DHFR, RPL22L1, LMNB2, THYN1, PRKAR2A, HEATR1, GLRX, ELOC, PTCD3, ARHGEF2, RRS1, MAT2A, NOC3L, CLTC, MACROD1, LMAN2, DDX56, PAXX, APOOL, HSPD1, MYO18A, PSMC1, RPL32, HLA-DRA, OCIAD2, SAR1A, PELP1, HMGCS1, FABP5, NGDN, GIMAP4, EPX, RPS6KA3, STOML2, IVNS1ABP, HSPA4, EIF4H, PQBP1, CHERP, TIMM44, TES, PACSIN2, ACSL4, SMARCA4, SCP2, WDR91, GBP2, CSE1L, POLR1G, HEBP2, PPIF, PSMB6, SMAP2, ADD3, CAMK2G, TM9SF4, LRCH4, RSRC2, YBX3, SMN1, MPG, EIF6, RNF213, WARS1, EPRS1, LARS1, PAG1, ASNS, MSH2, NFKB2, BANF1, SMC4, NOP2, ARHGDIB, CYC1, FDPS, HK2, GPX1, PSMC5, PPP1R14B, ACADVL, NDUFAF2, PGAM5, UBE2O, GPX4, HEXB, LSM8, ABCF3, PCMT1, OSBPL3, STIP1, RPL30, DUT, ARHGEF18, PPM1G, GLOD4, LIME1, CD3E, KLC2, PAF1, PSME3, ATXN2L, GRPEL1, HYPK, PFAS, MCM4, PIP4K2A, NPM1, CSNK1A1, CORO1A, MORF4L1, NOC4L, SIPA1, DDX39A, SRPRB, LGALS1, BLOC1S2, DECR1, TRRAP, ALDOA, DTYMK, EIF1AY, RPL18, AP3S1, RDX, TMSB4X, TXN, CCT2, MRPS31, FN1, IBA57, PDCD11, DDX52, ALOX5AP, ZC3H15, WDR77, ERO1A, AATF, VPS51, IAH1, CASP3, CYB5R1, MYO1F, RPL14, HMGB3, PIK3CB, PIN1, PMPCA, DOK2, ITPKB, VAMP7, NAT10, HADH, GOLGA3, CCT4, STAG2, AAMP, YAF2, MECP2, POLD3, SNX18, APBB1IP, EEF1G, DBT, ERGIC1, RPS27, DNTTIP2, DCTPP1, NPM3, ENO2, SLC16A3, SYNE2, LYAR, NT5DC1, GTF2F1, SLIRP, RPS4X, SLC7A5, SLC25A5, TRAP1, PFKM, MOV10, MARCKS, PFDN5, SCAMP3, TMEM263, YWHAE, DDX21, PTBP3, MDN1, NAP1L1, RRAS2, MIX23, TK1, PEX19, PCYOX1, NUP62, BMS1, JPT1, UBTF, NUDCD1, IPO4, C1QBP, ADSS2, GZMM, STRAP, CCDC47, RNF40, APOBR, ABCB7, CHAF1B, CANX, HSD17B4, OSTF1, MRPL44, SNRPD3, NEDD1, PDIA6, SPCS2, NUFIP2, RRP12, TECPR1, GLS, RASSF2, H1-10, HYOU1, MVD, GPKOW, RABEP1, SLC2A1, PRKACB, MCMBP, RPL19, PRKCD, HSPA14, UHRF1, G3BP1, SURF4, IPO11, STAM, ME2, YTHDF2, PTDSS1, RNASET2, NUDC, SRP54, PCNA, ASMTL, EMC4, POLD2, RYBP, CIRBP, EIF3J, IL2RG, PABPC4, CCDC12, MDC1, TUBB, HSD17B12, RPL23, PMVK, COX6B1, RPS15, H1-0, TUBB4B, SGTA, GSPT1, KCMF1, CD226, PPP6R3, LRWD1, CDK1, VIM, GADD45GIP1, RUNX3, EPS15L1, POLA1, EPPK1, RRP1, MEA1, LARP7, PSMC3, GGA3, PGM2, PSMD14, MAT2B, ANKLE2, EMG1, XPOT, EEA1, EPB41, GMFB, CTNNBL1, UTP4, GTF3C5, RASA2, ACAP2, RIF1, TFRC, DDOST, ECPAS, GZMK, GZMA, FEN1, PSMD12, DCP1A, ARF4, TMED4, ACOX1, HM13, CPSF2, PHIP, DNAJB6, SRSF11, CD74, ALDH1B1, HBS1L, IARS1, RFC1, HSP90AB1, AK4, GIMAP1, JUND, STAT3, SLC1A4, PTRH2, GZMB, ACADS, ZNF512, PRPS2, SNRPD1, TBL3, MRPL45, HDLBP, SEC63, CSDE1, ARCN1, MSH6, DNAJC2, RRP1B, ETF1, MCM5, PRRC2A, SAMHD1, SUZ12, ZW10, STMN1, RRP9, NDUFS6, CCT7, RPS28, CAMK1D, PGAM1, WDR43, GSDMD, GCN1, INF2, PMPCB, RSL1D1, GUK1, XPO5, CTSD, MCM3, ICAM1, SNRPF, SERPINA1, IPO7, TRAF3IP3, RASGRP2, YBX1, FKBP4, ATP1A1, FSCN1, BTF3, RAB1B, PELO, SUPT6H, ATP2A2, CIZ1, HUWE1, SH2D2A, GDI2, SEC13, MRPS35, TNPO1, PEBP1, H1-2, PPP1R12C, CYP51A1, CKAP5, CTPS1, MCTS1, BLMH, HSD17B8, IPO5, GIGYF2, S100A10, MT-ND5, HAT1, GART, CCNT1, MRPL11, GPRIN3, MTPAP, KIF2A, BZW2, SBNO1, ALDOC, PAM16, YPEL5, PFKFB3, NUCB1, RAB1A, FXR1, CDCA5, DDX3X, DDX54, IMPDH2, SNAP29, TAP1, STAU1, ASAH1, SYAP1, SMC2, CD7, EIF2B4, VBP1, CAPN2, VAMP3, OPTN, UBR5, AZU1, RCSD1, ISYNA1, BYSL, SULT1B1, S100A4, NOL6, CMAS, TMEM214, FAM162A, DDAH2, HACL2, TMSB10, LAMTOR5, CRLF3, TSTD1, MX2, SEC24A, ZC3H4, MRPS18B, KPNA2, RFC4, MRPS21, COX5B, UBE2M, EEF1D, LRPPRC, HPRT1, YRDC, DNAJC7, SRPRA, NFATC1, GBP5, NR3C1, GPALPP1, MRPS23, HSPA5, CNN2, AK6, HELLS, TIMM8B, AIMP2, NUP155, RAB5A, IL16, SYNCRIP, PDCD4, PTPN23, PRRC2C, GNS, EVI2B, HDDC3, GSTP1, PIK3CD, THUMPD1, H1-4, SNX3, APOBEC3D, GSTK1, RPS24, MANF, EML3, IRF8, AGPS, QTRT2, RPL8, PIN4, MRPL2, ANXA1, GAPDH, NAA50, SUPT16H, DBN1, HSP90AA1, RCN1, PDP1, H6PD, UTP14A, TOP1, PFDN1, WDR3, PATL1, CBX1, NGLY1, CRYZ, LONP1, TBC1D10C, MAK16, DAP3, NUP93, MARCKSL1, CDV3, SRRM1, CD3D, ACLY, ABCF2, AGFG1, WDR12, SKAP1, EIF4G1, RNASE3, AAGAB, NCLN, G3BP2, TTLL12, FAS, C8orf33, GMPS, APOBEC3G, LASP1, BZW1, SNAP23, LAS1L, GNL3, COX7A2, WDR74, NOSIP, PSMC4, SATB1, SREK1, PA2G4, NAAA, SH3GL1, MRPS9, TPD52, KIF5B, ARHGAP45, ELOA, KPNB1, NOL10, RBM19, TCAF2, RPL3, NIPBL, MCM6, SUGT1, COPZ1, PNO1, NOB1, UBAP2L, OTUD6B, DDX10, TTC1, HSPH1, WDR46, BID, INTS14, DDX47, AKAP8, ALDH18A1, UTP15, DDX18, NCAPG, NUP58, PAIP2, IST1, CCT5, NADK2, UBA5, TRMT1L, HEXIM1, SLC25A24, PPME1, C3, APOBEC3F, GORASP2, TOMM22, CACYBP, HSP90B1, PTPRJ, FKBP5, H1-3, DPP7, DPP4, CDK2, DHPS, PFDN4, NUDT2, YKT6, MAP2K6, RARS1, IMP4, NME2, PXN, KDM1A, YWHAQ, PRTN3, SMS, RRM1, TPT1, LDHA, NOP14, RPL6, NRDC, POLE3, ADRM1, BTAF1, RAVER1, MACROH2A1, GUSB, ZPR1, CIAO2B, NUBP2, DNAJA2, CWC22, TBL2, SUN2, GIMAP7, PINX1, DDX50, SEC23B, PCK2, HLA-B, ARPP19, SRM, NIFK, PFDN2

Column: 41540_2024_346_MOESM1_ESM.xlsx-Supp_Table4-Unnamed_46
Genes (996): RPS17, ABCF3, GZMK, EIF2A, DNAJA2, XPOT, TOMM22, STIP1, NCK1, STAU1, COX6B1, CASP3, SRI, PTPN2, SLC3A2, HLA-E, SERPINB1, ASMTL, RPS21, PRIM1, PYCR2, RPS15, NCAPG, BTAF1, ADD3, C8orf33, GIMAP7, CPSF2, RFC4, S100A4, ERAP2, NUDC, BCL2L13, DCTPP1, HAT1, TRAF3IP3, MEA1, RPS27, ARHGAP45, PAIP2, YBX1, GLIPR2, DNAJB6, C3, PRPF31, RBM28, GTF3C5, GAPDH, PSD4, PXN, SNX9, TAB1, HBS1L, FOSL2, TOMM40, DNAJA1, SH3KBP1, LYAR, WARS1, ENO2, PELP1, ANKLE2, DHODH, RDX, PGRMC1, TTLL12, HP1BP3, IKBKB, HMGCS1, NUDT2, CTSD, SIPA1, FH, GMPS, TBL3, MICAL1, GTF2F1, FAM162A, CTSC, EHD4, RUNX3, RUVBL2, AAMP, MAP2K6, HYPK, TUBB, BZW2, SLC25A24, ARL2, RABGAP1, SLC7A1, YWHAH, SHMT2, CNP, ATP1B3, EFHD2, APOBEC3F, S100B, SLAIN2, PLEK, ATAD3A, IDE, ELMO2, PPID, PEBP1, LYPLA2, SUN2, ETF1, COTL1, NIFK, IMP4, PRKACB, UTP20, FAH, YWHAG, PFDN2, IPO11, ARIH1, RPAP3, LARP1, ELP1, ZCCHC8, BTF3, CCT2, RBBP7, ATXN2L, RBM42, OGA, SYNE2, SEC13, COL6A1, RBM3, FAS, KDSR, DDX27, GFPT1, POP1, CPT1A, TBL2, CDC73, EVL, LGALS1, RASGRP2, MRPS22, SNX5, SYNCRIP, USP10, SGSH, KLC2, RPL31, XPO5, RARS1, KYAT3, VRK1, THUMPD1, KCMF1, ACOT7, GGA3, SORD, CAT, PDHX, GAPVD1, RBM19, MCM3, MYBBP1A, SUGT1, EEA1, CD69, EMC1, EIF2S1, IPO7, SAMSN1, TTN, GZMM, DNAJC2, FYB1, PMPCA, HSPA5, NPM1, NDUFAF4, TMED4, WBP11, TARS1, NUCB1, NUCB2, UBA5, MDC1, UBA7, HSPH1, PACS1, PSMC3, SLC2A1, CLPTM1, PSMD8, PGAM5, CAMK1D, RRS1, SEC63, AGPS, GPKOW, GIGYF2, TFIP11, RPL13A, JUNB, PSMB5, CORO1C, H1-3, CIRBP, METTL16, AK6, SRP54, HSPA14, NOB1, G3BP1, AP3S1, ZPR1, SSU72, ZNF512, PYGB, YARS1, PTPRCAP, PABPC4, SRPK1, RABEP1, RNASET2, GLB1, CAPRIN1, DDX39A, DIS3, NGDN, TM9SF4, OAS3, ALDOC, UBE2C, MPG, EIF3M, POLR2I, ELP2, RSRC2, HLA-B, APOBEC3G, GIMAP5, CEBPZ, KPNA6, NOL11, UBE3A, IFI16, MRPL45, ACLY, ARHGDIB, TSFM, CBX1, TBC1D10C, CHMP7, TIPRL, ARHGEF18, HYOU1, PMPCB, LUC7L, PSAT1, LDHA, RRAS2, PPA1, YTHDF3, MTHFD1, PTRH2, RPL22L1, TOMM34, MKI67, UTP14A, ARSA, ELOA, SOD2, GLS, YPEL5, RPL8, PA2G4, HEXB, OPTN, SATB1, WDR43, SELENOH, PSMC6, ALOX5AP, COPG2, EIF6, DPF2, RPL21, IL2RG, KCTD12, ANXA1, PRMT5, S100P, RYBP, S100A6, CDK2, EIF4G2, ERH, EPS8L2, TNIK, FTSJ3, RFTN1, ABCF2, MINK1, RPL30, FEN1, HK2, CDC42SE2, HDDC3, EED, AZU1, ZC3H4, STK38, HDLBP, OGT, ACOT9, CCDC47, NOP16, EVI2B, FAM169A, WDR74, DHX16, MAT2A, SPN, WDR18, YBX3, HDHD2, SLC35E1, STMN1, CDK9, GALNT2, HLA-DRA, PUS7, AGO1, PFKP, MTPAP, KAT7, PDCL3, EIF4B, HSD17B8, PES1, HUWE1, KDM3A, PRCP, SH2D2A, NASP, NAA15, ABCD3, FKBP4, CCDC6, PDCD4, ASNS, MIF, SCP2, ADD1, GUSB, SH3GL1, DDX56, MECP2, GRSF1, KIF2A, OSBPL3, SHMT1, LTV1, CAD, DAP3, METAP2, PRRC2A, RNF214, ABLIM1, TES, GZMH, RDH11, ACAT2, STIM1, CRYZ, HOOK3, EIF3B, OTUD6B, SHC1, CUL1, GBF1, BCL10, MAK16, UBR5, MGST3, VBP1, LMNB2, QTRT2, GPALPP1, EIF3J, XPNPEP1, COX7A2L, COX5B, DGKZ, NOL6, TBC1D5, LAP3, CDKN1B, PTPN1, ATP2A2, CASP8, PFAS, CCT4, RAB5A, THEMIS, ARHGEF7, CYB5R1, DCP1A, CRLF3, HIF1AN, IRF8, TMED10, EIF3D, AHSA1, HSPA4, SETD3, PNO1, DNAJC17, MAX, DOCK11, STOML2, FDPS, TXN, PSMC1, TCAF2, ACOX1, HPRT1, NUSAP1, HNRNPAB, SH2D1A, DDX10, DUT, NRDC, NAA50, SBNO1, CD2BP2, ERO1A, FDFT1, MSH6, ACAP2, DDX52, NSD3, ATP1A1, TUBB6, HAUS5, STING1, SMN1, ALDOA, NUP133, SRPRA, ITPR1, IGF2R, TPT1, IVNS1ABP, HSPD1, FTO, CCT8, MRPS31, SRP72, NCOA5, MYCBP2, PFDN6, UTP15, PGAM1, LMAN1, WDHD1, ARHGAP4, VPS51, SKAP1, TDP2, PHGDH, MRPL2, REPS1, PDCD11, ALG5, RBM17, EDC4, MRPS9, SMC4, SRPRB, SURF4, MEN1, MGMT, BZW1, EXOSC3, ADI1, PFDN1, CACYBP, AKAP1, RRP1, RAVER1, CNN2, RRP12, SSNA1, PKM, TSTD1, AARS1, RSL1D1, SLC16A3, ALAD, UMPS, CMAS, EMC2, NDUFS5, OAT, NUP93, NUFIP2, DENND2D, RIPOR2, CAPN1, SCAMP3, SYNRG, IPO4, IPO5, MRPL49, SEC23B, EPPK1, ITPKB, HLA-C, PCNA, NTMT1, EPX, FAF1, ALDH18A1, FKBP8, SERBP1, HSPBP1, HMGB3, SQSTM1, PEPD, CSTB, RFC2, TCP1, MAP7D1, HSP90AB1, PFDN5, KIF11, MBD2, PPIL2, MSMO1, DPM1, PURA, ABHD14B, PABPC1, PSMD3, H1-10, CKAP5, BOP1, NAP1L1, MRPS27, GLRX, EIF2S2, NIT2, PPAN, H4C1, LARP4, MNDA, RPS5, STAT2, EEF1G, NOP14, UTP18, STAT1, PELO, UTP6, GIMAP1, UBFD1, ADH5, FASTKD4, CYP51A1, HEATR1, NUP153, CTPS1, BCCIP, RRP1B, MTHFD1L, KPNB1, CPOX, POR, AGA, NMD3, PSMD6, PRG2, NOP2, SLK, DDX18, LIME1, NFYA, TWF1, GRPEL1, NUDCD1, MRPS23, DHFR, CASP1, PUM1, YKT6, PSMD14, ARL3, SLC1A4, AP1B1, FABP5, PRIM2, MANF, ENOPH1, PINX1, ARHGEF2, GTPBP1, SDCBP, FRG1, HSPA9, DDX5, SUPT6H, SYAP1, SPTLC1, MCMBP, VIM, H1-2, YRDC, SCAF1, MPHOSPH10, LAMP1, TUBB4B, TMEM263, C12orf57, NGLY1, BRI3BP, APOBEC3C, MORF4L1, SEC24A, ADA, RPLP1, CYBA, CD226, GSPT1, TXLNA, S100A10, NOL10, SF3B4, CCT3, IBA57, DBI, PBXIP1, NUDCD2, PFKM, RPL32, VDAC1, PCK2, ARHGAP1, DHPS, TUBA1C, UBE2O, PDIA6, PPP1R12C, OXSM, PSMB6, PYCARD, AATF, CCT7, NAAA, TRRAP, PSMC4, AHNAK, PAK1, RIOX2, EIF2D, DDX51, SASH3, HM13, NAA10, UBE2V2, PPP1CC, COX7A2, TMEM33, RCN1, PWP2, RIGI, TOM1, GALK1, CSDE1, IL16, CHEK1, DPP7, LIMA1, NAMPT, DBN1, SLIRP, NEDD1, MRPS21, RFC5, RBX1, PACSIN2, BDH1, WDR36, CLUH, ZNF326, IFT25, NT5DC1, PPP1R14B, CCNT1, CAPN2, MACROH2A1, BIN2, SERPINA1, UBLCP1, JPT1, IDI1, ABCB7, PGK1, IPCEF1, ERAP1, RRP9, CWC15, GPSM3, H1-4, WDR91, ARK2N, GPRIN3, APOBEC3D, EBNA1BP2, SMS, YWHAE, MCM4, EIF4G1, ATP5MG, POLR1G, TMX4, DARS1, EEF1B2, HSPA8, TMEM165, ISYNA1, CSNK1A1, STRAP, SKIC3, EEF1E1, DCAF1, NDUFB5, FN1, FOSB, MRPL37, MRPL44, PRKAR2A, GINS1, ACYP1, PRRC2C, KLC1, SNX18, IARS1, AIMP2, GSR, MRTO4, DNAJC5, NAT10, EPS15L1, RFC1, RNF20, GTPBP4, PMVK, HSP90B1, NCLN, DDX3X, AAGAB, NFKB2, MRPL48, EIF3K, PDLIM2, GRK6, JMJD6, GPX4, TNFAIP3, GPI, FHOD1, ARF4, GIMAP4, CBL, LONP1, CHMP5, SAMHD1, ILK, MSH2, UBAP2L, ZC3H15, ASAH1, FASN, SPOUT1, PRF1, CLNS1A, KRR1, TMEM214, TMED2, DDX47, NUP37, NUP205, CCT6A, SUMF2, NHLRC2, CYTH1, RFC3, HPF1, PSMD12, GZMB, HSPB1, STK10, POLD2, EIF4A1, MCM6, POLR1A, STAT3, PIP4K2A, NUP58, UBE2G1, GBP2, WAPL, PPIF, MCTS1, MDN1, RNASE3, H1-0, NUP54, H6PD, NAPRT, DNMT3A, CARD8, GSDMD, GCN1, HNRNPLL, DDX21, NOLC1, CHAF1B, RPL18, HSPE1, MTREX, EEF2, EPRS1, ADRM1, CCDC12, AARSD1, POLR2H, LAMTOR5, RNF213, PFKFB3, PYCR1, GART, PAXX, MYO1F, SFXN1, OTUD4, HSP90AA1, SNRPF, PDP1, GZMA, BID, ACSL4, ATXN10, TMSB10, NPM3, DTYMK, ME2, MTX2, PPME1, UHRF1, ISG20, EEF1D, MRPS18B, ZNF512B, CTNNBL1, BSG, RPL28, UTP4, NT5C2, ANKFY1, ZMPSTE24, FARSA, GNL3, BYSL, CCT5, CLC, VAMP7, SLC25A5, EIF4H, HMGA1, GPX1, MAPK3, RPS12, ENO1, SEC11A, ALKBH5, PEA15, FSCN1, MRPS35, PHC3, SMC2, MACF1, HLA-A, GLRX3, PAICS, RPL23, LRWD1, GEMIN5, LRRC59, ILKAP, DDX50, GSN, G3BP2, INPP5D, ELOC, JAML, AP1S2, IMPDH2, TPD52, UBE2K, RACGAP1, YAF2, GBP5, CAMK2G, RANGAP1, SMARCC1, BASP1, ANKZF1, MRPL11, GIMAP8, TRAP1, CKAP4, JUND, AK4, HSD17B12, SH3BGRL3, TPP1, RIF1, PEX14, PIN1, NHERF1, PTPN11, ABCE1, LRPPRC, MEMO1, CSE1L, LSM14B, KIF5B, MFF, EXOSC4, MIX23, SUZ12, MRPL12, TK1, UBR4, KIF22, PSMC5, IWS1, RNASE2, WDR12, C1QBP, LIMD2, PDCD5, UBE2M, ARHGAP9, CDCA5, PSMD13, CDK1, SRM, RAB35, TIMM44, PRMT1, EIF5B, EMG1, DHCR7, ITSN2, MYO9B, ICAM1, TBK1, NDUFAF2, DNMT1, RANBP1, NME2, NOC4L, MCCC1, SCAF8, FBP1, SH3BGRL, SLFN5, MOV10, MVD, TRMT1, ALDH6A1, HSD17B4, MT-ND5, PSME3, ALDH9A1, YTHDF2, BMS1, AKR1B1, SLC29A1, FXR1, WDR46, NME1
